Paper: PMC12491451
Gene lists read by software from the paper's tables and supplementary files (Rummagene). Names were converted to human gene symbols, whatever the organism studied; row order is not kept.

Column: 41392_2025_2424_MOESM2_ESM.docx-0-Gene
Genes (8): STAT5A, RELB, STRA6, STAT5B, NFKB1, MAPK9, MAPK8, RELA
